Gene lists read by software from the paper's tables and supplementary files (Rummagene). Names were converted to human gene symbols, whatever the organism studied; row order is not kept.

Genes (7): PTEN, CKS1B, MAGI2, CD274, HOXC4, STAT3, LATS2
Column: 40164_2022_Article_297.nxml--Efx
Caption: type of non-coding, single-stranded RNA molecules. Some miRNAs can bind to the 3’UTR of PD-L**1**  MicroRNAs were demonstrated to modulate PD- L1 in cancer cells in recent research↓PD-L1HOXC4PTENSTAT3CKS1BMAGI2LATS2

Paper: PMC9338491
